Paper: PMC10233863
Gene lists read by software from the paper's tables and supplementary files (Rummagene). Names were converted to human gene symbols, whatever the organism studied; row order is not kept.

Column: 13229_2023_550_MOESM2_ESM.xlsx-GO_MITOCHONDRION-AADAT
Caption: Murine Setd5 haploinsufficient neural stem cells (NSCs) normally cultured at 5% O**2**  Additional file 2: Table S2. Gene list of SETD5 targets, mitochondrial genes and random dataset used to perform comparison in Fig. 1
Genes (1613): AARS1 AARS2 AASS ABAT ABCA12 ABCA8 ABCA9 ABCB10 ABCB6 ABCB7 ABCB8 ABCC12 ABCD1 ABCD3 ABCE1 ABCF2 ABCG1 ABCG2 ABHD10 ABHD11 ABHD6 ABL1 ACAA2 ACACA ACACB ACAD10 ACAD11 ACAD8 ACAD9 ACADL ACADM ACADS ACADSB ACADVL ACAT1 ACBD3 ACO1 ACO2 ACOD1 ACOT13 ACOT2 ACOT7 ACOT8 ACOT9 ACOX1 ACOX2 ACOX3 ACP6 ACSBG2 ACSF2 ACSF3 ACSL1 ACSL3 ACSL4 ACSL5 ACSL6 ACSM1 ACSM2A ACSM2B ACSM3 ACSM4 ACSM5 ACSM6 ACSS1 ACSS3 ACYP2 ADAM12 ADAP2 ADCK1 ADCY10 ADH5 ADHFE1 ADO ADPRS AFG1L AFG2A AFG3L2 AGAP2 AGK AGMAT AGPAT5 AGPS AGR2 AGTPBP1 AGXT AGXT2 AIFM1 AIFM2 AIFM3 AK2 AK3 AK4 AKAP1 AKAP10 AKAP8 AKR1B15 AKR7A2 AKT1 ALAS1 ALAS2 ALDH18A1 ALDH1B1 ALDH1L1 ALDH1L2 ALDH2 ALDH3A2 ALDH4A1 ALDH5A1 ALDH6A1 ALDH7A1 ALDOC ALKBH1 ALKBH3 ALKBH7 AMACR AMBRA1 AMT ANKZF1 ANXA1 ANXA10 ANXA6 AP2M1 APEX1 APEX2 APOO APOOL ARG1 ARG2 ARGLU1 ARL2 ARL2BP ARMC1 ARMC10 ARMCX3 ARMS2 ARSB AS3MT ASAH2 ASB9 ASPNAT ASS1 ATAD1 ATAD3A ATAD3B ATCAY ATF2 ATG13 ATG4D ATIC ATP2A1 ATP5F1A ATP5F1B ATP5F1C ATP5F1D ATP5F1E ATP5IF1 ATP5MC1 ATP5MC2 ATP5MC3 ATP5ME ATP5MF ATP5MG ATP5MGL ATP5MJ ATP5MK ATP5PB ATP5PD ATP5PF ATP5PO ATP6V1A ATP6V1E1 ATP7B ATPAF1 ATPAF2 ATXN3 AUH AURKAIP1 BAD BAG5 BAK1 BAX BBC3 BBOX1 BCAP31 BCAT2 BCKDHA BCKDHB BCKDK BCL2 BCL2A1 BCL2L1 BCL2L10 BCL2L11 BCL2L13 BCL2L2 BCLAF3 BCO2 BCOR BCS1L BDH1 BDH2 BECN1 BFSP1 BID BIK BLID BLOC1S1 BLOC1S2 BMF BNIP1 BNIP3 BNIP3L BOK BOLA1 BPHL BRAF BRCA1 BRD8 BRI3BP BRINP3 BSG BTD C14orf119 C15orf62 C19orf12 C1QBP C5orf63 C6orf136 CA5A CA5B CABS1 CAMK2A CAPN1 CAPN10 CAPRIN2 CARD19 CARS2 CASP1 CASP2 CASP4 CASP8 CASP8AP2 CASP9 CASQ1 CAT CAV1 CAVIN1 CBR4 CCAR2 CCDC51 CCDC90B CCT7 CDK1 CDK7 CDKN2A CDS2 CEP89 CERK CERT1 CFAP410 CFAP91 CHCHD1 CHCHD10 CHCHD2 CHCHD3 CHCHD4 CHCHD5 CHCHD6 CHCHD7 CHDH CHMP2B CHPF CIAPIN1 CIDEA CIMAP2 CISD1 CISD2 CISD3 CKB CKMT1A CKMT1B CKMT2 CLIC1 CLIC4 CLN3 CLN8 CLPB CLPP CLPX CLU CLYBL CMC1 CMC2 CMC4 CMPK2 CNP COA1 COA3 COA4 COA5 COA6 COA7 COA8 COASY COMT COMTD1 COQ10A COQ10B COQ2 COQ3 COQ4 COQ5 COQ6 COQ7 COQ8A COQ8B COQ9 COX10 COX11 COX14 COX15 COX16 COX17 COX18 COX19 COX20 COX4I1 COX4I2 COX5A COX5B COX6A1 COX6A2 COX6B1 COX6B2 COX6C COX7A1 COX7A2 COX7A2L COX7B COX7B2 COX7C COX8A COX8C COXFA4 COXFA4L3 CPOX CPS1 CPT1A CPT1B CPT1C CPT2 CRAT CREB1 CRLS1 CROT CRY1 CRYAB CRYM CS CSDE1 CSKMT CTPS2 CTSB CTU1 CTU2 CYB5A CYB5B CYB5R1 CYB5R2 CYB5R3 CYBA CYBB CYC1 CYCS CYP11A1 CYP11B1 CYP11B2 CYP17A1 CYP1A1 CYP1B1 CYP24A1 CYP27A1 CYP27B1 CYP2D6 CYP2D7 CYP2E1 D2HGDH DACT2 DAO DAOA DAP3 DARS2 DBT DCAF5 DCAKD DCPS DDAH1 DDAH2 DDIT4 DDX28 DDX3X DECR1 DEGS1 DELE1 DEPP1 DGAT2 DGLUCY DGUOK DHFR2 DHODH DHRS1 DHRS2 DHRS4 DHTKD1 DHX29 DHX30 DHX32 DHX34 DHX57 DIABLO DIAPH2 DIMT1 DISC1 DLAT DLD DLST DMAC2 DMAC2L DMGDH DMPK DNA2 DNAJA1 DNAJA3 DNAJC11 DNAJC15 DNAJC19 DNAJC27 DNAJC30 DNAJC5 DNLZ DNM1L DNM3 DPYSL2 DRG2 DTYMK DUS2 DUSP18 DUSP21 DUSP26 DUT DYNLL1 DYNLL2 E2F1 EARS2 ECH1 ECHDC2 ECHDC3 ECHS1 ECI1 ECI2 ECSIT EEFSEC EFHD1 EHHADH ELAC2 ELK1 ELK3 EMC2 EMC8 ENDOG ENOSF1 EPHA4 ERAL1 ERBB4 ERCC6L2 ERN1 ESR1 ESR2 ETFA ETFB ETFBKMT ETFDH ETFRF1 ETHE1 ETNPPL EXOG EYA2 FADS1 FAHD1 FAM110B FAM162A FAM32A FANCG FARS2 FASN FASTK FASTKD1 FASTKD2 FASTKD3 FASTKD4 FASTKD5 FBXL4 FBXO7 FDX1 FDX2 FDXR FECH FEN1 FEZ1 FGR FH FHIT FIBP FIS1 FITM2 FKBP4 FKBP8 FLAD1 FLVCR1 FOXO1 FOXRED1 FPGS FSIP2 FTMT FUNDC1 FUNDC2 FXN FYN G0S2 GABARAPL1 GABBR1 GADD45GIP1 GATB GATC GATD3 GATM GBF1 GCAT GCDH GCK GCSH GDAP1 GFER GFM1 GFM2 GHITM GIMAP5 GIMAP8 GJA1 GK GK2 GLDC GLOD4 GLRX GLRX2 GLRX5 GLS GLS2 GLUD1 GLUD2 GLUL GLYAT GLYATL1 GLYATL2 GLYATL3 GLYCTK GM2A GMPPB GNG5 GNL3L GNPAT GNRH1 GOLPH3 GOT1 GOT1L1 GOT2 GPAM GPAT2 GPD1 GPD2 GPER1 GPN1 GPT2 GPX1 GPX4 GRAMD4 GRPEL1 GRPEL2 GRSF1 GSDMC GSK3A GSK3B GSR GSTK1 GSTP1 GSTZ1 GTPBP10 GTPBP3 GTPBP8 GUF1 GZMB HACD3 HADH HADHA HADHB HAGH HAO2 HAP1 HARS1 HARS2 HAUS3 HAX1 HCCS HCFC1 HCLS1 HDDC2 HDHD3 HDHD5 HEATR1 HEBP2 HEMK1 HERC2 HIBADH HIBCH HIF3A HIGD1A HIGD2A HINT2 HIVEP1 HK1 HK2 HK3 HLCS HMGCL HMGCS2 HNRNPK HOGA1 HOXB9 HRK HS1BP3 HSCB HSD17B10 HSD17B4 HSD17B8 HSD3B1 HSD3B2 HSDL1 HSDL2 HSH2D HSP90AB1 HSPA1A HSPA1L HSPA2 HSPA5 HSPA9 HSPB7 HSPD1 HSPE1 HTRA2 HYKK IARS2 IBA57 IDE IDH1 IDH2 IDH3A IDH3B IDH3G IFI27 IFI6 IFIT3 IKBKE ILF3 IMMP1L IMMP2L IMMT IQCN ISCA1 ISCA2 ISCU IVD JTB KANK2 KARS1 KCNJ11 KCNJ8 KGD4 KIF1B KIFBP KLK6 KMO KRAS KRT5 KYAT3 KYNU L2HGDH LACTB LACTB2 LAP3 LARS2 LDHAL6B LDHB LDHD LETM1 LETM2 LETMD1 LGALS12 LGALS3 LIAS LIG1 LIG3 LIPF LIPT1 LIPT2 LONP1 LPIN1 LRP5 LRPPRC LRRC10 LRRC59 LRRK1 LRRK2 LYN LYPLA1 LYRM2 LYRM4 LYRM7 MACC1 MACROD1 MAFF MAGEA11 MALSU1 MAOA MAOB MAP1LC3B MAP2K1 MAP2K2 MAPK1 MAPK10 MAPK12 MAPK14 MAPK3 MAPK8 MAPK8IP1 MAPK9 MARCHF5 MARK2 MARS2 MAT2B MAVS MCAT MCCC1 MCCC2 MCCD1 MCEE MCL1 MCU MCUB MCUR1 MDH1 MDH2 ME1 ME2 ME3 MECP2 MECR METAP1D METTL17 MFF MFN1 MFN2 MGARP MGME1 MGST1 MICOS10 MICOS13 MICU1 MICU2 MICU3 MIEF1 MIEF2 MIGA1 MIGA2 MIMS1 MIPEP MIX23 MLXIP MLYCD MMAA MMAB MMACHC MMADHC MMP2 MMUT MOAP1 MOBP MPC1 MPC2 MPDU1 MPG MPO MPST MPV17 MPV17L MPV17L2 MRM1 MRM2 MRM3 MRPL1 MRPL10 MRPL11 MRPL12 MRPL13 MRPL14 MRPL15 MRPL16 MRPL17 MRPL18 MRPL19 MRPL2 MRPL20 MRPL21 MRPL22 MRPL23 MRPL24 MRPL27 MRPL28 MRPL3 MRPL30 MRPL32 MRPL33 MRPL34 MRPL35 MRPL36 MRPL37 MRPL38 MRPL39 MRPL4 MRPL40 MRPL41 MRPL42 MRPL43 MRPL44 MRPL45 MRPL46 MRPL47 MRPL48 MRPL49 MRPL50 MRPL51 MRPL52 MRPL53 MRPL54 MRPL55 MRPL57 MRPL58 MRPL9 MRPS10 MRPS11 MRPS12 MRPS14 MRPS15 MRPS16 MRPS17 MRPS18A MRPS18B MRPS18C MRPS2 MRPS21 MRPS22 MRPS23 MRPS24 MRPS25 MRPS26 MRPS27 MRPS28 MRPS30 MRPS31 MRPS33 MRPS34 MRPS35 MRPS5 MRPS6 MRPS7 MRPS9 MRRF MRS2 MSRA MSRB2 MSRB3 MSTO1 MT3 MTARC1 MTARC2 MTCH1 MTCH2 MTCP1 MTERF1 MTERF2 MTERF3 MTERF4 MTFMT MTFP1 MTFR1 MTFR1L MTFR2 MTG1 MTG2 MTHFD1 MTHFD1L MTHFD2 MTHFD2L MTHFS MTIF2 MTIF3 MTO1 MTOR MTPAP MTRES1 MTRF1 MTRF1L MTRFR MTUS1 MTX1 MTX2 MTX3 MUL1 MUTYH MYCBP MYG1 MYH10 MYL10 MYO19 MYOC MYOM2 NADK2 NAGS NAIF1 NAPG NARS1 NARS2 NAXD NAXE NBR1 NCBP1 NDFIP2 NDRG4 NDUFA1 NDUFA10 NDUFA11 NDUFA12 NDUFA13 NDUFA2 NDUFA3 NDUFA5 NDUFA6 NDUFA7 NDUFA8 NDUFA9 NDUFAB1 NDUFAF1 NDUFAF2 NDUFAF3 NDUFAF4 NDUFAF5 NDUFAF6 NDUFAF7 NDUFAF8 NDUFB1 NDUFB10 NDUFB11 NDUFB2 NDUFB3 NDUFB4 NDUFB5 NDUFB6 NDUFB7 NDUFB8 NDUFB9 NDUFC1 NDUFC2 NDUFC2-KCTD14 NDUFS1 NDUFS2 NDUFS3 NDUFS4 NDUFS5 NDUFS6 NDUFS7 NDUFS8 NDUFV1 NDUFV2 NDUFV3 NEFH NEU4 NFKB1 NFS1 NFU1 NGB NIF3L1 NIPSNAP1 NIPSNAP2 NIT1 NIT2 NLN NLRP5 NLRX1 NME1 NME3 NME4 NME6 NMNAT3 NMT1 NNT NOA1 NOL3 NOL6 NOL7 NOP14 NOS1 NOS1AP NOX4 NR3C1 NRGN NSUN3 NSUN4 NT5C NT5C3A NT5DC3 NT5M NTHL1 NTSR1 NUBPL NUDT1 NUDT13 NUDT19 NUDT2 NUDT6 NUDT8 NUDT9 NVL NXNL1 OAS1 OAS2 OAT OCIAD1 OCIAD2 OGDH OGDHL OGG1 OGT OLFM4 OMA1 OPA1 OPA3 OSGEPL1 OTC OXA1L OXCT1 OXCT2 OXLD1 OXNAD1 OXR1 OXSM P2RY1 P2RY12 P2RY2 P4HA1 PABPC5 PACRG PACS2 PAK5 PALLD PAM16 PANK2 PARG PARK7 PARL PARP1 PARP9 PARS2 PC PCBD2 PCCA PCCB PCK2 PDE12 PDE2A PDF PDHA1 PDHA2 PDHB PDHX PDK1 PDK2 PDK3 PDK4 PDP1 PDP2 PDPR PDSS1 PDSS2 PECR PEMT PERP PET100 PET117 PFDN2 PFDN4 PGAM5 PGR PGS1 PHB1 PHB2 PHYH PHYHIPL PHYKPL PI4K2A PI4KB PIF1 PIN1 PIN4 PINK1 PINX1 PISD PITRM1 PKM PLA2G15 PLA2G4A PLA2G4B PLA2G6 PLD6 PLGRKT PLIN5 PLN PLPBP PLSCR3 PMAIP1 PMPCA PMPCB PNKD PNPLA7 PNPT1 POLD3 POLDIP2 POLG POLG2 POLR1G POLRMT PON2 POR PPA2 PPARGC1A PPARGC1B PPIF PPL PPM1E PPM1K PPOX PPP1CC PPP1R13B PPP1R15A PPP2CA PPP2R1A PPP2R2B PPP3CA PPP3CC PPP3R1 PPTC7 PRDX1 PRDX3 PRDX4 PRDX5 PRELID1 PRELID2 PRELID3A PRELID3B PRIMPOL PRKACA PRKAR2B PRKCA PRKCE PRKN PRNP PRODH PRODH2 PRORP PRR5L PRSS35 PRXL2A PSAP PSEN1 PSMB3 PSTK PTCD1 PTCD2 PTCD3 PTEN PTGES2 PTGR3 PTPMT1 PTPN11 PTRH1 PTRH2 PTS PUS1 PYCARD PYCR1 PYCR2 QDPR QRSL1 QTRT1 QTRT2 RAB11A RAB11B RAB11FIP5 RAB1B RAB24 RAB32 RAB35 RAB3D RAB40AL RAB8B RACK1 RAD51 RAD51C RAF1 RAI1 RAI14 RANBP2 RAP1GDS1 RARS1 RARS2 RBFA RCC1L RDH13 RDH14 REEP1 REXO2 RFK RGS2 RHBDD1 RHBDL1 RHBDL2 RHBDL3 RHOT1 RHOT2 RIDA RILP RIPK1 RIPK3 RIPOR2 RMDN1 RMDN3 RMND1 RNASEL RNF144B RNF185 RNF5 ROMO1 RPL34 RPL35A RPP14 RPS14 RPS3 RPS6KA6 RPS6KB1 RPUSD1 RPUSD2 RPUSD3 RPUSD4 RRM2B RRP15 RSAD1 RSAD2 RTL10 RTN4IP1 RUMY1 RUNX1T1 SACS SAMM50 SARDH SARM1 SARS2 SCCPDH SCO1 SCO2 SCP2 SDHA SDHAF1 SDHAF2 SDHAF3 SDHAF4 SDHB SDHC SDHD SDS SDSL SECISBP2 SEPTIN4 SERAC1 SERHL2 SESN2 SFN SFXN1 SFXN2 SFXN3 SFXN4 SFXN5 SGK1 SH3BP5 SH3GLB1 SHC1 SHMT1 SHMT2 SIAH3 SIRT1 SIRT3 SIRT4 SIRT5 SIVA1 SLC11A2 SLC16A1 SLC1A3 SLC22A4 SLC25A1 SLC25A10 SLC25A11 SLC25A12 SLC25A13 SLC25A14 SLC25A15 SLC25A16 SLC25A17 SLC25A18 SLC25A19 SLC25A2 SLC25A20 SLC25A21 SLC25A22 SLC25A23 SLC25A24 SLC25A25 SLC25A26 SLC25A27 SLC25A28 SLC25A29 SLC25A3 SLC25A30 SLC25A31 SLC25A32 SLC25A33 SLC25A34 SLC25A35 SLC25A36 SLC25A37 SLC25A38 SLC25A39 SLC25A4 SLC25A40 SLC25A41 SLC25A42 SLC25A43 SLC25A44 SLC25A45 SLC25A46 SLC25A47 SLC25A48 SLC25A5 SLC25A51 SLC25A52 SLC25A53 SLC25A6 SLC27A1 SLC27A2 SLC27A3 SLC35F6 SLC3A1 SLC44A1 SLC8A1 SLC8A3 SLC8B1 SLC9A1 SLC9A6 SLC9B2 SLIRP SLIT3 SMCP SMDT1 SMURF1 SNCA SNCB SND1 SNN SNPH SOD1 SOD2 SORD SOX10 SOX4 SP140 SPARC SPART SPATA18 SPATA19 SPG7 SPHKAP SPNS1 SPRYD4 SPTLC2 SQOR SRC SRI SRP19 SSBP1 STAP1 STAR STARD13 STARD3 STARD7 STAT3 STING1 STK11 STMP1 STOM STOML2 STX17 STXBP1 SUCLA2 SUCLG1 SUCLG2 SUGCT SUOX SUPV3L1 SURF1 SYBU SYNE2 SYNJ2BP TACO1 TAMM41 TAP1 TARS2 TAT TBC1D15 TCAIM TCHP TCIRG1 TDRD7 TDRKH TEFM TERT TFAM TFAP2C TFB1M TFB2M TFDP1 TFRC TGM2 TH THEM4 THEM5 THG1L THNSL1 THOP1 THRA TIGAR TIMM10 TIMM10B TIMM13 TIMM17A TIMM17B TIMM21 TIMM22 TIMM23 TIMM44 TIMM50 TIMM8A TIMM8B TIMM9 TIMMDC1 TK2 TMBIM6 TMEM102 TMEM11 TMEM126A TMEM126B TMEM143 TMEM14C TMEM160 TMEM186 TMEM223 TMEM65 TMEM70 TMEM8B TMLHE TMTC1 TNFRSF1A TNNC1 TNRC18 TOMM20 TOMM20L TOMM22 TOMM34 TOMM40 TOMM40L TOMM5 TOMM6 TOMM7 TOMM70 TOP1MT TP53 TP53AIP1 TP53BP2 TP63 TP73 TPO TPP1 TRAF3 TRAF6 TRAK1 TRAK2 TRAP1 TRIAP1 TRIM31 TRIM39 TRIT1 TRMT1 TRMT10C TRMT1L TRMT2B TRMT5 TRMT61B TRMU TRNT1 TSFM TSPO TSPOAP1 TST TSTD1 TTC19 TUFM TUSC2 TUSC3 TXN TXN2 TXNDC2 TXNDC8 TXNIP TXNL1 TXNRD1 TXNRD2 TYMS UACA UBA1 UBB UBIAD1 UCP1 UCP2 UCP3 UNG UQCC1 UQCC2 UQCC3 UQCC5 UQCR10 UQCR11 UQCRB UQCRC1 UQCRC2 UQCRFS1 UQCRH UQCRHL UQCRQ URI1 UROS USP30 USP48 UXS1 VAMP1 VARS1 VARS2 VASN VAT1 VDAC1 VDAC2 VDAC3 VHL VPS13C VRK2 VWA8 WARS2 WASF1 WDR81 WWOX XAF1 XPNPEP3 XRCC3 YARS2 YBEY YJEFN3 YKT6 YME1L1 YRDC YWHAB YWHAE YWHAG YWHAH YWHAQ YWHAZ ZDHHC8 ZMIZ2 ZNF202 ZNF205
